Source: Rummagene, which extracts columns of genes from supplementary tables. Genes are given as human symbols even where the study used another organism, and not in the table's order.

Genes (13): MMP10 MMP16 MMP13 MMP20 MMP15 MMP17 MMP14 MMP7 MMP12 MMP2 MMP8 MMP3 MMP9
Column: 1677-6119-ibju-44-04-0819.nxml--Metalloproteinase
Caption: (MMP-7 and 26), membrane type MMPs (MMP-14, 15, 16, 17, 24) and other MMPs (**Table-1**)  Main matrix metalloproteinases, their enzymes and their substratesMMP-1MMP-8MMP-13MMP-2MMP-9MMP-3MMP-10MMP-14MMP-15MMP-16MMP-17MMP-7MMP-12MMP-20

Paper: PMC6092648
